Paper: PMC3508757
Source: Rummagene, which extracts columns of genes from supplementary tables. Genes are given as human symbols even where the study used another organism, and not in the table's order.

Column: v1.xml--FITC
Genes (7): B3GAT1, CD14, CD4, CD5, CD7, DPP4, TNFRSF8

Column: v1.xml--PE
Genes (7): ANPEP, CD2, CD27, CD38, CD52, CD8A, NCAM1

Column: v1.xml--APC
Genes (5): CD2, CD34, CD5, MME, PTPRC
